Paper: PMC9393525
Source: Rummagene, which extracts columns of genes from supplementary tables. Genes are given as human symbols even where the study used another organism, and not in the table's order.

Column: DataSheet_1.docx-0-Marker
Caption: additional antibodies used for analysis of T and B cell subpopulations are provided in **Supplementary Table 1**  Click here for additional data file
Genes (9): B3GAT1, CD8A, CD38, CR2, CD4, CD19, PTPRC, NCAM1, CD27

Column: DataSheet_1.docx-1-Marker
Caption: additional antibodies used for analysis of T and B cell subpopulations are provided in **Supplementary Table 1**  Click here for additional data file
Genes (15): ICOS, IL7R, PTPRC, CCR7, CD69, CD28, CD27, CCR6, FAS, CXCR3, CXCR5, CD38, B3GAT1, CD4, CD8A
